Source: Rummagene, which extracts columns of genes from supplementary tables. Genes are given as human symbols even where the study used another organism, and not in the table's order.

Genes (11): ERBB4, ABCG2, PPARD, ABCC1, RARG, ELK1, CDKN1B, FOS, TP53, XPC, ABCC3
Column: br-19-06-01670.nxml--Gene
Caption: chronic hypoxia, nine genes were profoundly upregulated (Table V) and 11 were profoundly downregulated (**Table VI**)  Genes profoundly downregulated in chronic hypoxia PANC-1 cellsABCC1ELK1XPCFOSABCG2RARGERBB4ABCC3CDKN1BTP53PPARD

Paper: PMC10603373
